Source: Rummagene, which extracts columns of genes from supplementary tables. Genes are given as human symbols even where the study used another organism, and not in the table's order.

Genes (5): MAPK9, MMD, AGPS, CEBPG, ATG7
Column: fmolb-09-979854.nxml--Genes
Caption: Subsequently, we further analyzed these three prognostic genes, ATG7, MAPK9 and MMD. **Table 3**  The information of 10 prognostic genesAGPSATG7CEBPGMAPK9MMD

Genes (353): PRKAA1, POM121L12, SLC11A2, AEBP2, PCK2, G6PD, MTCH1, HDDC3, PIK3CA, GCH1, NGB, ATG7, CHAC1, EGLN2, BNIP3, XBP1, TUBE1, BRD7, HSD17B11, NCF2, AHCY, ANO6, MAP3K5, SQSTM1, CXCL2, VLDLR, SRC, SLC3A2, CYP4F8, NEDD4L, KLHL24, OTUB1, MTF1, PGD, RELA, HMGB1, SCD, ATF2, BRD4, MAPK3, ATF3, ALB, ACOT1, PPP1R13L, HSPB1, ACSL3, HAVCR1, ANGPTL7, SREBF2, TGFBR1, RPL8, YY1AP1, BID, PTEN, SELENOS, YWHAE, FXN, ZFP69B, LONP1, ATG3, ALOX12, CAV1, LIG3, JUN, OXSR1, MAP3K11, TP63, PARK7, BMAL1, BCAT2, ACSF2, EIF2S1, SNCA, ATG13, KRAS, FBXW7, RGS4, SLC1A4, BRPF1, RB1, ACADSB, PROM2, SETD1B, ACVR1B, DNAJB6, PTGS2, IL33, FH, ALOX5, GABARAPL1, CDKN1A, ATP5MC3, AKR1C3, FTH1, MYB, NQO1, GSK3B, MAPK1, MFN2, AGPS, TLR4, GLRX5, SIRT1, TSC22D3, CDH1, WWTR1, IDH2, AMN, BRD2, BRDT, ATF4, NNMT, ULK1, NFS1, SUV39H1, PPARA, FADS2, PSAT1, HMOX1, HSF1, ENPP2, LPIN1, IL6, ZFP36, CGAS, TFAM, TRIB3, ALOX15B, DLD, KEAP1, DRD4, PEBP1, SNX4, STEAP3, TMBIM4, PML, TNFAIP3, PLIN4, ATM, NOS2, HIF1A, INTS2, HCAR1, PEX12, HNF4A, DUOX2, SESN2, IREB2, FTL, HRAS, NEDD4, HILPDA, LURAP1L, STING1, ELAVL1, KDM3B, JDP2, TGFB1, TP53, MAP1LC3A, GLS2, CD44, SLC2A1, MLLT1, DPP4, ACO1, TF, NR1D2, PRDX6, NT5DC2, NOX4, CTSB, CP, PHKG2, TFAP2C, OSBPL9, LRRFIP1, SELENOI, MIOX, EGFR, PANX2, MUC1, CHMP5, CISD2, ASNS, GPAT4, GRIA3, CBS, HBA1, CA9, FTMT, UBC, TSC1, GPT2, IFNG, BAP1, MAPK14, SLC2A6, ELOVL5, HSPA5, CHP1, GPX2, SMAD7, VDAC2, ALOX15, PRKCA, EMC2, NCOA3, ATG5, EPAS1, ZNF419, DECR1, SRXN1, ARRDC3, AQP3, NR4A1, ALOX12B, DUOX1, MAPK8, PLIN2, FADS1, ARF6, TIMM9, PEX10, BECN1, SLC2A8, STAT3, NOX5, MMD, AIFM2, RPTOR, DUSP1, MT3, USP7, SLC2A3, PEX6, SAT1, SP1, CEBPG, BRD3, DDIT3, ALOXE3, PHF21A, CDO1, ABHD12, PEX2, AR, GCLC, MAFG, TTPA, SLC7A5, EIF2AK4, ULK2, TFR2, LAMP2, CD82, HELLS, ATG4D, SREBF1, FAR1, TFAP2A, GOT1, ATG16L1, CARS1, ABCC1, CDKN2A, AKR1C2, AQP5, RIPK1, CDCA3, NCOA4, POR, AKR1C1, SLC40A1, ATP6V1G2, STK11, BACH1, TXNRD1, ZEB1, PRKAA2, LPCAT3, SLC1A5, TFRC, NFE2L2, MDM4, MMP13, SLC25A28, NR5A2, P4HB, SIRT3, MDM2, GABARAPL2, VEGFA, PEX3, CHMP6, SLC16A1, HAMP, RRM2, LYRM1, CS, GPX4, WIPI2, MAPK9, FNDC5, HERPUD1, PIR, MTDH, DRD5, SLC2A12, IDH1, AQP8, FLT3, HIC1, TBK1, TXNIP, SCP2, CYB5R1, MTOR, GDF15, NOX1, NOX3, CAPG, ALDH3A2, NF2, SLC7A11, NR1D1, SLC2A14, AGPAT3, SIAH2, PANX1, NRAS, CYBB, FZD7, SLC38A1, SLC39A14, ISCU, STMN1, DDIT4, AURKA, WIPI1, PRDX1, DCAF7, SOCS1, CISD1, MT1G, GABPB1, FANCD2, DAZAP1, LCE2C, ACSL4, PLA2G6, VDR, IL1B
Column: Table1.xlsx-Sheet1-FerrDb
Caption: Click here for additional data file

Genes (93): MMD, CDCA3, USP7, MAPK9, AGPS, TSC22D3, LIG3, CYBB, DAZAP1, CDO1, PRKAA1, CEBPG, RIPK1, PML, SQSTM1, GDF15, TGFBR1, XBP1, IDH1, STK11, GPX2, HIC1, TFAM, MLLT1, AR, FADS2, NR1D2, ELAVL1, HMGB1, CTSB, SLC2A8, CXCL2, AGPAT3, PTEN, MDM2, BRD7, NNMT, BACH1, ATG16L1, NF2, EGFR, CD44, SLC25A28, WIPI2, FBXW7, NEDD4L, ACADSB, GRIA3, AMN, HNF4A, PRKAA2, BRD4, TFRC, KLHL24, PIK3CA, CBS, NGB, PARK7, NOX4, ATG7, PHF21A, DUSP1, MTDH, LRRFIP1, SLC1A4, CP, ARF6, MAPK1, BID, SNCA, SP1, DLD, HSPA5, SREBF2, PANX1, SLC38A1, MAPK8, TLR4, MTF1, LAMP2, PSAT1, CD82, FXN, EGLN2, STAT3, MDM4, NRAS, TMBIM4, GSK3B, HELLS, PPARA, ASNS, SLC11A2
Column: Table1.xlsx-Sheet1-Sceened_Genes
Caption: Click here for additional data file

Paper: PMC9531163
